Source: Rummagene, which extracts columns of genes from supplementary tables. Genes are given as human symbols even where the study used another organism, and not in the table's order.

Genes (11): RBCK1 MDM2 CBL RNF43 RNF180 RNF216 ZNRF3 RNF31 RNF220 BIRC3 CBLB
Column: 41392_2022_Article_1152.nxml--Gene_name
Caption: is associated with the development, progression, and response to therapy of human cancers (Table **1**)  Reported RNF Proteins Mutations in Human PatientsParkinMDM2ZNRF3RNF55Skp2RNF43RNF180BIRC2/ BIRC3BIRC3RNF31RNF56RNF54RNF216RNF220

Paper: PMC9424811
